Paper: PMC12315878 (part 9 of 13)
Source: Rummagene, which extracts columns of genes from supplementary tables. Genes are given as human symbols even where the study used another organism, and not in the table's order.

Column: Supplemental_Table_S12.xlsx-Random_Subsets-Set_8
Genes (2276): RGS19, SPTBN5, DHX37, FBXL15, MADCAM1, AZIN1, MATN4, RFPL2, NUDT16L1, APOC1, BUD31, BIN1, CPNE6, ZNF526, SLC5A12, BDNF, ESR2, CPXM1, MYRIP, HOOK2, AKAP8L, NSD1, SIGLEC14, ATP1A1, ABHD3, HINFP, SCARB1, ASPHD2, NEIL2, ADAMTS18, KIF3B, AGPAT2, ITGA5, SORBS1, DPF2, FAM177B, CALD1, ARHGEF2, PXDNL, ANXA5, SBF2, RERE, DPM2, RBM17, CARD11, B3GNT2, AKAP11, MAMSTR, HNF4G, PPP4C, AMZ1, FBXL18, TTC39B, IZUMO4, NFKBIZ, LRP8, NPM2, DUSP12, SYCE2, KLF16, RWDD1, RGS10, AHI1, NCKAP5, ANXA11, SEC11A, RAI2, CYB5D2, PLD4, OSTM1, SLC27A3, CBX6, CACNG6, COL20A1, LY6E, HRH3, PPARG, PTPRA, ADCY6, PCSK6, FAM107B, TPPP, OTUD3, IFNGR2, CEP170, HCN4, FPR3, MTUS1, CARD9, VGF, FER1L5, FIBP, RGS7, KCNH1, SIRPB2, NCAPD3, TGOLN2, POU2F1, RGS20, NCS1, KCNIP2, NFATC2, HSPB1, ARSD, FERRY3, TNFRSF14, DGKI, PLXNA4, IPCEF1, RCL1, PTK2, LCN8, GAB2, ANGPTL5, SWAP70, USP19, UBE2S, HSD17B6, EFNA1, AGGF1, ZNF33B, TRNP1, VAMP1, SEPHS1, NUP88, MYO5C, CEACAM21, SGPP1, LPCAT2, ADISSP, SGCE, ANLN, CDR2, RGMA, GPR155, CD300A, PRDM11, TGFBR1, CHST8, UCK2, GTSE1, POLE3, ZSWIM3, NCAPH2, GAL3ST2, ZNF655, ASAP1, ATP1A3, PLIN5, ATP6V0A4, FZD3, GPATCH1, POLR3K, CLIC1, PLEKHA1, PTGS1, WDR17, PCDHGB4, FAM90A1, ST3GAL4, IP6K2, CSE1L, PCDHGC5, IRF5, MAPK9, CPNE4, F2RL1, RUSC1, RPA1, GTF2F2, CCND2, FRMD6, ASS1, TMEM50B, PON2, FGD3, SNAP23, DDR2, SOX6, TTC23L, AANAT, SPINT1, VPS37A, ZFHX2, MRTO4, GPR157, PARP15, CFL2, CD164, CAMK2G, BMP1, DENND5B, SLC75A1, SLC12A4, RNF130, GPR26, ERN1, ATP6V1F, TRIB1, VPS33B, TSPAN13, MARK2, FERMT2, PLA2G15, POFUT1, UAP1, RASSF2, UBXN10, ZC3H4, ANKRD11, PARP16, SLC1A6, LMO7, ZBP1, CNIH2, RGL1, GRIK2, PCDHB6, TRIM6, PDE10A, PCGF2, WDR6, CNTN3, ANGPTL6, CDH2, TMTC1, TUBGCP4, TAF5L, CCDC92, NEO1, TFAP2C, FAM153A, TEKT5, RAP1GAP, F3, RAC1, TOB1, CKB, FAM194C, ITGB5, LAMA1, CDC42SE1, SLC39A10, DPEP2, PDGFC, ASB1, CRTAP, PTH1R, MDP1, ZNF195, ZNF273, SVOPL, CRIM1, NXN, REDIC1, SIGIRR, TMEM161A, PACSIN1, TYROBP, TOR1B, METTL2B, RAB15, RAB13, LCORL, MED21, DRD4, GPR17, ZDBF2, MICALL2, CD200R1, CBFA2T3, TRIM35, ZMYND19, NPTX1, PIP5K1A, KCNH2, SEC16A, KCNV2, TNRC18, HES1, DIAPH3, MAN1A1, GRB2, IL17RE, BAZ1A, BRI3BP, AKR7A3, PFDN4, POLE, IPO13, HSPBP1, GPR3, ENO2, FNDC5, CKAP4, LRFN4, POR, IRAK3, RIC3, PYGB, ANKRD29, VSIG1, TCP11L2, C5orf34, UBE3A, TAGAP, PAQR4, LIN28B, BMP4, ZNF521, BRDT, CDO1, GSTO2, POGK, STXBP6, REST, THSD1, SERPINI1, TGFBRAP1, RSPH3, ZNF623, ARHGEF1, NFE2L1, INPP5B, ANGPTL2, OLR1, DUSP1, FHL3, CDK18, CUBN, BNIPL, HSPB8, CCNC, FAT1, OSBPL9, KCNE3, DOCK9, USP37, DHRS4L2, AURKA, ACSS2, MBOAT7, LRRC23, C1QTNF2, ALG3, USP36, ELK1, EPHA7, ZNF783, SEMA4F, WFDC10B, SATB1, ADA, PHF11, PDLIM2, PLCH2, CPNE7, IL21R, ATAD2B, DNAJA1, STK32B, SRXN1, SEMA4C, FSIP1, ORAI3, RGS5, SMAD3, NAB1, RPN1, CACNA2D4, C12orf76, PHF20, ADCYAP1R1, PCDHA13, GARIN1A, GTF2I, SLC1A1, LIN7B, MALT1, AMPD2, SMPD3, IRAK2, PIK3CD, CCDC74B, EXOSC5, MED23, LAIR1, P2RY6, CORO1A, ADAM12, CMIP, UIMC1, ITGA2, RALBP1, ERCC5, TRANK1, FLT3LG, SCN1A, PLLP, CD58, LRRTM2, GORASP1, ADK, CSNK1D, ARID3B, ZNF304, MFHAS1, ARPP19, KCNC2, DTX2, XKR6, WHR1, GPR108, FAHD2B, CBX5, CAMK2N2, ELMOD3, NPL, PTDSS1, SUMF1, ZNF415, FAM131A, PTP4A3, SPRY4, ASB6, SF3B1, SLC9A2, SLC31A2, SBDS, PRKAA2, RAPGEF2, REPS1, KLHL3, NBPF10, HTATSF1, RASL10B, ANK1, WDR54, CACNA1E, KDM2B, CHRNA1, HTR3B, CALCR, CC2D2B, ARHGAP25, LPAR3, TUSC3, GRM3, FMN1, ELMO2, PTCRA, ABTB1, ARHGEF18, HLF, TRAPPC2L, TPM3, F13A1, WNT7B, DAPK3, ENGASE, ARMC6, SLC41A2, ZDHHC11, DSTN, NOP58, NRF1, TIGD4, PEX5, CNP, ZNF609, TMEM198, NR0B1, AHNAK, AHCYL2, RIMS3, UBE2E2, TTC23, ATP2A2, ARHGEF25, MCFD2, TRAF3IP3, LRCH4, PSD3, RANBP6, CHST3, SLC9A1, ARK2N, CHRM2, POLK, NINJ1, NOP2, PIPOX, YPEL4, PLOD1, TALDO1, BIRC2, SULT1C4, RHOH, SOBP, RABIF, TRDMT1, FAP, SMYD4, DRC4, TMEM219, TLR10, ARHGAP42, MAN1C1, LIMS1, RNFT2, QKI, SHISA6, STAT6, ZNF777, ZSCAN20, ANXA9, EPM2A, USP43, ZNF709, S1PR2, AKR1E2, MXD4, USP7, IL27RA, DAAM2, GABRA5, TLR4, HEATR4, PRTN3, MAP7D1, GRIP1, TMEM232, LSM4, SEC63, CNN3, XPR1, CABP1, CCDC159, GLIPR1, SPRED1, TERT, VSTM2B, DPCD, HRK, TTC33, GXYLT1, RAB33A, COL9A3, SAG, NRXN2, GPKOW, MKRN3, PRCD, MUS81, GBA1, SLC7A6, NDST4, CC2D2A, PCDHGB5, ARHGAP23, MINK1, RNF123, PHC3, TBKBP1, FOXRED2, KCNK1, NRCAM, ZNF687, ERRFI1, RBBP4, CWC15, HNRNPL, HIPK4, NUDT14, HAUS8, NME2, PPIP5K1, ZNF483, TXNDC16, KCNB2, ADAM22, SLC7A10, DCST2, ITM2C, CHML, FSD2, DCAF10, ERC1, FAM13C, DHCR24, GNB1, INO80C, A2M, UNC13A, NUP160, UBR4, RAD54B, ANKRD26, GRIN2A, TP53RK, HS6ST2, NUAK1, LRRC3B, AP1M1, TSPYL4, RIMKLA, IRF7, STRN, RRP12, KCNG1, SLC6A11, TMC1, CYGB, PHF3, TICAM2, ZDHHC2, MFGE8, BFSP2, THADA, KRT17, CLASP2, RUNDC1, IRF2, MPPED2, HSPA2, DPP6, ZNF770, CHURC1, UROD, HTR2A, IGFL4, MTMR3, CACNB2, PTTG1IP, SLC30A3, HDAC1, RNF216, LHFPL5, MOCS2, NPAT, IFITM2, RCBTB2, N4BP3, RHOBTB2, ZBBX, CRYBB2, DSG2, ZDHHC17, SLC38A7, LOXHD1, OR2AG2, TC2N, RRP7A, DORIP1, LRP1B, NARF, HAGHL, RAB40C, SRD5A3, ATP1B3, ARHGEF6, CYP2C8, CCDC6, TMUB1, NOS2, ZNF230, TAC1, TSC1, DNAJC13, CRTC2, DEMA1, BEND7, CRHBP, ZBTB48, GLP2R, FBXL22, TMEM170B, PCYOX1L, DCLK3, TFE3, GGNBP2, UBE2T, LGI2, SYT6, LUZP1, TRAPPC10, GPD1, TP53BP1, SLC39A13, TSN, CPE, C1orf174, HAPLN4, CHST9, RFX2, LASP1, FAM163B, NANS, SUMF2, ADCY2, CA7, PEBP4, C11orf71, CDH6, RASA3, ITGAM, CSRNP3, SPATA3, POU2AF1, CCDC43, ZNF391, CALHM2, IL10RA, UBASH3B, CAPN3, SH2B3, CYTH4, HDAC10, CDK3, MPP4, KCTD13, GLT1D1, PCBP2, MYLIP, KCNJ3, GCH1, NAGLU, IFT81, CACNA1H, AK5, MAP3K8, MGRN1, SLC43A1, RAB31, FSCN1, ANKRD46, NCOA5, UBE2V1, RGS9, HSBP1, SLC4A2, DCLRE1B, ACOX3, TCIRG1, GABRA4, KIDINS220, PIGZ, CD69, TNRC6A, PITPNC1, CCDC28B, NTSR1, MON2, FLT1, CLSTN3, AUP1, WFDC2, C6, CHST6, TRIM73, HDAC9, KDELR1, PIKFYVE, RBP4, SIDT2, FRMD4A, MAST3, C1D, FAM78B, KANK1, GGT1, ABCA7, OPHN1, UBE2E1, NMRAL1, PDE6C, TMED9, GNS, NPAS2, PDS5B, PHKA1, C14orf132, STRADB, RFX7, EEF1D, DNAJC2, MAPK8IP2, CDC14A, TP53I11, WDR27, ZNF555, VMO1, EIF3K, CNDP1, SH3TC2, RASGRF2, HP, PIGP, ELOVL5, COL5A2, ARHGAP31, BUB1B, SNRPB, RBP5, DFFB, NRIP3, SLC22A24, RAPGEF4, FAM193A, SOX2, DPYSL3, USE1, DCTN5, SNRNP200, PHYHIPL, TNFRSF8, WWOX, PPP1R16B, VIPR1, MLC1, GYS1, ZBTB20, TNFRSF1A, CAPZA2, SMG1, CRB2, IGSF5, TOX, COL4A2, PCDH9, SPTBN4, GMCL1, TMEM213, GNA13, ARVCF, FMNL2, EGFR, MYO7B, CAPN1, TRMT11, EGR3, MLF2, CARD8, ZDHHC12, SPAG4, ZNF592, BEND5, C1orf52, LATS2, EFNB2, ARL1, LIG1, ROBO4, ZNF282, RABGGTA, LPIN3, AP2S1, SYT7, BTG4, CDCA8, CNTN5, KNCN, DNAJB14, WNT3, THOC7, PIK3R1, FBXO21, TULP2, POU4F1, FBN3, ZNF816, ZBTB37, CCT7, ZSCAN12, PRKD3, UTP14A, TIPARP, RNASEH2A, IGDCC4, MAL2, DDX54, TUBA4A, ADAMTSL2, RXRB, PTPRC, LONRF3, PCSK5, TMEM229B, KCNMB4, CHST15, CASP8AP2, NFKBID, RPTOR, DGAT2, PEX2, EFHB, SLC2A14, IL17RC, MAP2K2, NAA40, DLG2, EGF, DEK, LBH, FNIP1, ABL1, MID1IP1, SUGT1, MVK, LGR5, NKAP, ROBO3, MED13L, ATG10, MAN2A1, WDR82, KCTD10, SLC45A4, PACS1, FGF23, BCL7A, ZNF219, CYFIP2, MAZ, ANKRD13A, CRELD1, NPNT, ARHGAP5, AP3M2, MCM5, DAPK2, RBP1, LRRFIP2, PIERCE1, CD82, MS4A7, THAP2, CLTC, ARMCX5, TBCK, DZIP1L, ARPC2, GOT1, SLC8A3, GLTP, AP1B1, ZMIZ1, NPC2, PDZRN4, AIP, MPRIP, BGLAP, CERK, ANKRD13D, NR1D2, RNF187, MESP2, GPSM1, FIGN, CPO, GALNT14, NRIP2, SEMA6A, ZNF497, AP1G2, PALM, STOML1, C19orf47, NUAK2, CDK5R2, RNF157, PTGIS, DPYSL5, ARL6IP4, CCND3, PPIC, B4GALT4, FILIP1L, TNFSF14, SLC24A3, TRAK1, SH2D6, ZNF283, GABRA1, LRIG1, TMCO4, ASNSD1, SH3D19, LMF2, IQCE, CERCAM, SYT9, RDH12, SON, NEK9, BAZ2B, ITPRIPL2, PPP2R5D, C2orf76, CCDC68, CDK17, TTLL9, GRIA1, RABAC1, PRPF39, PTPRT, IL12A, JSRP1, HCFC1, ATP8B4, DALRD3, LSM6, FZD9, KLHL2, RALYL, KLHL32, RASSF1, ABCC11, SIRAL1, CLEC4A, SCCPDH, CHRNB1, FBLN2, GCLC, SCOC, SLC30A5, DEGS2, CELA2A, ATP6V1H, UNC13D, ZNF154, GNL1, RIGI, ZNF285, AZU1, HMGA1, ATP2B4, SDF4, PDGFRA, C20orf203, GALNT10, ERCC3, LYL1, LMTK2, FAM110C, ATAD3C, FLT3, EZR, TFEB, FBXW7, ETS1, COL1A1, RAVER2, SLC40A1, ABCB4, ENOX1, ADRA1D, USP32, NLK, PYDC1, DDIT4, HCST, WIF1, NACC1, PPM1F, EIF4EBP1, S100Z, RPN2, ALKBH2, ARAP2, PODXL2, TJP2, HNF4A, MCTP1, METTL3, C21orf58, MBD3, SGCG, PDIA2, KCNN3, WNK2, GLI1, EZH1, C1orf74, DNAH11, NRSN1, ADAM15, RFWD3, ATP6V0C, TCEA1, HMOX2, SAP30BP, KIF17, B4GALT1, S1PR3, ANKRD28, CHAD, CTNNA2, C5, SLC35F3, LRIG2, APOC4, ATP11C, EYA3, TLE2, PGAM2, LRFN1, KLHDC8B, NMU, PRSS48, ACTL6A, OLFML2B, USP16, UHRF2, IRF9, XTBD1, NUFIP2, RND3, CENPN, ATG4C, RAB37, SPECC1L, AFAP1L2, CHD3, PI4K2B, GXYLT2, RAPSN, PLCXD3, PCDH20, TRPV1, CSNK1G1, CORO2B, SLC12A2, CHPF, GEMIN8, GPR19, SDS, DROSHA, RIN1, PKN2, LCAT, RNF220, ADAMTS9, C2CD2L, SNX31, CBR1, DIRAS3, ZNF382, TFG, PPARD, B4GALT2, INO80E, USP47, PACSIN2, DYNLL1, DAGLA, XYLT2, ZC3H13, PPARGC1A, ZNF384, MPHOSPH9, EDEM3, GDI2, CAPZB, CNTFR, DNAJC1, PTK7, CSDE1, RAB11FIP4, DHDDS, IFI27L1, TPM4, COL4A3, SCN1B, B3GAT3, SPRED2, DHX16, PSMD2, ELF4, PPP1R11, CD37, ANO6, ZNF76, ARG1, SCN11A, PELP1, ST6GALNAC5, OSBPL10, HELLS, FADS1, ARF6, SNCB, ZNF589, CXCL17, HYCC1, PLCB4, PHACTR3, CDH8, PARD3B, SGMS1, ZDHHC1, ACOT12, CACHD1, RADIL, SNX19, ZNF205, HMGB1, CYB561, DPYD, PNMT, MST1R, SLC35B4, CAPN8, MXI1, UCHL1, SYT2, BACE1, YBX2, ITGA7, ACTR6, ANO1, DAGLB, FLNB, TSC22D3, NAE1, ZFYVE21, CELF4, NRP1, POU6F2, ARHGAP8, ARSG, ATG13, TMEM106B, ARMC8, VRK2, MAK, PDE8A, SORD, DAZAP2, P4HA3, TMEM204, RUNX1, MAPK3, DLGAP2, FOXG1, TRAF4, FOXK1, LOXL3, SGPP2, COMMD5, MAP3K12, DCAF4, EVI2A, KIF3A, TPPP3, CRB1, CSNK1E, DGKA, FHL2, ENOSF1, LANCL1, GRIN2B, SSU72, FZD7, MYL6, PSMD10, ALDH16A1, PJA1, SUPT16H, MDFI, CSF1, TGIF1, RANBP17, CMPK1, GNG7, PANK1, C3, FNTA, NUDT10, AP2A2, CDCA3, CLDN11, NCOA4, MAP2K4, PELI1, GPLD1, PDE4C, VAMP2, CELF1, CXCL14, MCHR2, DSCAM, PNO1, TMTC2, SLIT1, S100A11, INTS1, NRP2, SDCCAG8, PADI2, SMARCE1, PCDHGA1, XYLB, EFCAB10, PLK2, HGF, CYP26A1, FBLL1, FBXO39, LIN37, FSTL4, SFSWAP, TRPS1, PON3, THRA, OPLAH, SLC12A7, SNX5, KCNJ11, MYD88, BOD1, CEP250, SIAH3, YTHDF1, ARPC4, MRFAP1L1, GGCX, UCK1, CAPS, MIER3, DRD1, PTAR1, GOLGA8A, MAP7D2, COPZ1, ACSBG1, EPB41L1, CDH26, DTX3L, TPD52L1, DCAF16, ZFYVE19, BCL11B, PSD, PLP1, EPHA6, ZNF34, TSNARE1, FERMT1, BTG3, FXR2, QRICH1, GNG2, PRRG3, RBM11, TBC1D13, LYPD6B, HMGXB4, RAP1A, CD38, BRF1, LRRC8D, ADSL, CACNA1D, RNF135, HEY2, LAMC1, EIF3I, ISG20L2, RAB36, C1S, HS3ST1, AGT, ADAM11, ZCWPW1, REV3L, RASAL3, WWC3, SULT4A1, IGSF8, IP6K1, MPI, IQCB1, TNFRSF11A, RPRD1B, SCMH1, SPMIP3, RBBP7, CYP4X1, BCR, LHX6, KIAA0319, RBMXL1, ATP6AP2, DCHS2, NLRP12, CASP2, BBS10, TMSB10, PGBD1, CYB5R1, TGDS, KCNQ5, CDC42EP4, DIO2, SCD5, PELI3, HPCAL1, CLEC4G, SLC35E2B, LLGL2, SLC27A1, RBMS1, ZBTB43, BNIP1, CMBL, RANGAP1, CLOCK, SCAI, NPHS1, PILRB, KLHL4, NF2, NMD3, TSLIG3C, SPDYA, HS1BP3, DNM1, AGFG2, ARHGAP21, NUCB1, MPG, SLC5A2, ATP10A, HVCN1, VMA21, AAK1, XKR8, TLR8, ADAMTS1, SST, TNNC2, CA10, YJEFN3, PKN3, EIF2S3, TMPO, SCN2A, HNRNPA2B1, ZNF821, PSMD14, FAN1, PLCG1, ARRB2, MTR, AGTPBP1, ORC3, VOPP1, FBN1, SUMO3, SPATS1, CLP1, FLRT1, INO80D, RNF26, TNFRSF6B, FBXL13, SALL1, MS4A4A, RAD54L, PRICKLE3, ZEB2, HSF5, PCDHGA7, PAQR6, OPN4, SLCO1C1, TSPAN2, NAP1L2, PTGR1, DSCC1, TBC1D12, SMYD2, PLIN3, LUC7L, FKBP11, CAPN10, NFXL1, KCNJ10, VIPR2, ROS1, DUSP19, CETN3, ADPGK, ARMC9, CHN1, CHLSN, SLC6A7, TBC1D7, SASS6, NHLRC1, CSNK1G2, COL9A2, NOX4, PSMG3, LHFPL4, BOC, RTN4RL2, NPR2, SSBP3, PBX3, NPY1R, DIRAS1, ANKRD9, MYO3B, PAK2, AP3D1, AIDA, GRTP1, ENOPH1, DUOXA1, CHEK2, SLC13A5, CRK, SF3B4, PKIG, PRDM16, GMIP, LRRC25, SLCO5A1, RNF40, SLC35E1, BFSP1, ABCC5, RHEBL1, DBNDD1, DPP7, KLHDC4, CDK16, USP49, CRTC3, ZNF486, OLFM3, KLKB1, TRIM60, MAPT, ADRA1A, FBXL7, HYCC2, KLHL1, TP53TG5, SCG3, ATE1, PELI2, PIM1, GTPBP2, ALKBH3, UBL7, EIF3B, SMOC2, MEGF11, TRPC4AP, FGF9, PDZD7, MAP2K1, ENTPD3, KCNJ12, SNTA1, UNC119, PRDM2, FBXO31, NRG4, TPRG1L, CAMTA2, TOP6BL, PDXP, SDR9C7, PKD2L2, HMSD, TCOF1, TRA2A, CAPG, CPNE2, ACOT1, SCUBE3, RBAK, RECK, SPATA7, PIK3C2B, CDK19, RSPRY1, LMAN2L, KCTD5, R3HDM2, TUBA1A, PACSIN3, RPGRIP1L, SNX16, ZC3H14, FOXO3, PABPC1L2A, KLC2, ABCG5, GCLM, SPINK2, PCLO, FMO5, PLCB2, INPP5E, TMPRSS9, MAP6, SKP1, STK4, ZNHIT2, TPBG, DLG3, SMAP2, RLBP1, PDGFRB, GEMIN6, TMEM81, FAM53C, LIN7C, LRTOMT, KCNK10, MLLT11, PCDHA10, SRCIN1, CHAC1, MKRN1, TNFRSF10C, CCDC30, GANAB, SLC15A4, PNRC1, TMEM42, C14orf93, RNF212, FSTL1, NDRG3, PHACTR1, RAB11A, SRGAP3, ZNF320, DERA, ATP11A, RIMKLB, C6orf62, ALS2, LGALS1, CAPN2, NAPB, NECAP2, PDLIM4, TOM1L2, PHRF1, HIF1AN, STARD5, SDAD1, PCGF5, PRCP, FRMD5, TMEM125, ARL11, SLC1A3, CD44, EMX1, KCNH3, AKIRIN1, TNFRSF19, C1orf56, FGF11, ST18, CRTC1, RNF125, PPP2CA, CRYBB1, CCDC28A, LLGL1, INTS10, SLC7A7, MYADM, IRS2, BCL11A, LILRA2, MYO1E, MCRS1, RASL10A, TRPM6, DUSP2, PAFAH1B2, SHISA9, GFOD2, TRIM11, TMEM63A, SMOC1, PCNP, CCDC88A, RAB5C, ZNF665, CUX1, ULK1, GABPB2, TMEM184B, PLCB3, HPS6, OTUB2, UBXN11, IRAK1BP1, ZDHHC8, WIPF2, LRTM1, ACAN, ZNF625, TGFB3, RILPL2, TDRD1, FUT9, SGTA, SNX33, AGA, ZBTB34, ARHGDIG, HIF1A, ZNF471, DNAH17, SLC6A20, TBC1D16, MAP3K9, ARL15, POLR3B, VCP, ANP32E, OVOL2, AHDC1, SLCO2B1, ERF, EDNRB, FYN, IP6K3, COL13A1, NF1, CCDC8, FAU, PLEKHO1, MYPOP, SEC22C, PSMG2, USP33, SLC39A4, CYP51A1, CYP2E1, SVIP, KCNK13, THAP8, HRH2, DECR2, VPS37C, CLIP2, FAIM2, SLC29A4, STAT3, APLP1, COLEC10, NME7, ZBTB46, HSD11B1L, ZFYVE1, RNF150, ZFR2, SLFN11, CNNM2, RHOQ, PTCH1, NELL2, PHTF1, EIF5, CNTNAP5, POPDC2, ST6GALNAC6, TRIM9, NUB1, MOSPD3, NOL10, LGALS3, DDX50, GATAD2B, TLN1, MYH11, CMTM6, CLEC12A, DOCK8, KCNJ2, OAF, CAPN11, MYLK, PICALM, FRK, TDRD3, ELL, GJA1, TNFAIP8, SPCS2, PAPOLB, CLIP3, PLEKHA5, PTH2R, DNAJC12, CD180, COL8A2, CASP5, ADAM28, LSM11, DCAF17, RPP21, RGL2, CHID1, EI24, SAMD11, PSMD5, MR1, STK35, HOMER2, RIT2, MYO1D, GFRA1, DENND4A, ZCCHC14, SPAG7, TMIGD2, GDPD2, KRI1, UBP1, TRPC6, SIN3B, THAP3, FBLN7, COBL, HIGD1C, C1orf198, GPRC5C, CRHR2, PLEKHH2, DAAM1, UTRN, ZNF277, COG1, NKD2, DOK4, BMAL2, LDB1, SPATA6, DNAJC25, FIGNL1, ARHGAP12, HNRNPM, PTGFRN, CORO2A, PPP1R8, TUBG2, FRMPD2, ARL6, PRPF6, AQP9, ALOXE3, DIAPH1, COPS3, CD33, CLDN1, TPT1, SF1, CASD1, ARPC1A, TSSK3, JUP, AGAP9, LFNG, NIPAL1, SLCO3A1, CHSY3, PTMA, MCF2L2, ZNF800, LRRC14, PSRC1, CEP63, SH3BP1, TACC3, APH1B, KEAP1, CLTA, FRA10AC1, WDR76, NCAPG2, PSMB7, B4GALT6, OTUD7B, ANKRD42, RASAL1, ITPKB, GBP3, SFTPD, CCNYL1, RALGAPB, JRKL, HAUS4, TNFRSF11B, SOX13, ZNF207, PNCK, PACRG, TMEM150C, CEP15, TMEM130, MAFG, NUP50, RP1L1, RTN2, NDRG2, HACE1, DHX9, ZNF544, ZNF598, CMTM4, AGPS, TNFSF12, ADAP1, NFIB, GHR, FAM76A, DDX47, PLAA, AQP5, ZNF215, CDHR2, CES5A, ZNF233, KLHL24, BMAL1, FAM53A, EIF4E1B, TACC1, TMEM47, DNHD1, PM20D2, CDR2L, TPCN1, LHFPL2, TINAG, PRSS55, CRYGA, GAL3ST4, DACH1, COL12A1, PAK1, ESRRB, SCHIP1, UBE2D2, NLGN1, TRIM22, SH3GLB2, POLL, COL21A1, MAD2L2, HHIP, PILRA, ABHD14A, GALNT2, MUC1, IL4R, PROM1, PPP1R3C, ABCA2, FLRT2, SLC6A13, TOP3B, DENND3, SLC12A8, BRCA1, CENPA, SETD3, FGF1, PPP1R3B, KLHL5, ACTL6B, TRAF5, GJB2, RELL2, NUDT18, EIF6, ZBTB25, MYLK4, GNA12, FGF14, PCDH7, DRG1, CADM4, CD8A, EPHA2, SYTL4, FAM91A1, C3orf18, RTN4, RBM4B, LAMA4, LRP5, ZDHHC3, CCNT1, PDE4D, BST2, IFT140, NAV2, RCCD1, CUEDC1, RYR1, PRRX1, STAT2, PPP2R5C, QTMAN, NOXA1, PRLHR, GEMIN5, QPCTL, HNRNPC, THY1, JAGN1, ALPK3, GNG3, ZNHIT1, POLR2F, PRPF3, GOLT1A, TEAD2, EXT2, EXOSC1, CPEB2, SYT5, PTGIR, GPSM2, PARD6A, PDLIM7, YTHDC2, RNF14, CCNL2, AFF3, CEP57, ZNF575, ZNF516, C1RL, DRC11, EML1, NEFM, DOCK7, PIGN, AWAT1, TMTC4, SCRN1, SYT13, PTPRG, FGF12, GALNT7, PLIN2, SLC7A3, SIRPA, PRKCB, DNASE2, CCT3, ITCH, ACP2, LPCAT1, USP20, BBS7, MLXIPL, EHBP1, GLRA3, VPS53, NOVA2, ZNF704, ANKRD33B, PSMB5, LRGUK, GPR68, SYMPK, GDF15, F11, KDM5A, TSSC4, TP53I13, ACTR3C, ESYT3, ATF7IP2, CALCOCO1, NEDD4L, PPFIA4, EBAG9, BCAS1, ETV1, GNA15, PROCA1, GCNT2, PLTP, RFC2, BRAP, SLMAP, RBFOX1, TRIM14, RSBN1, GMPR, PTP4A2, MRC2, ANKRD27, GMFG, MFAP3, VRK1, FAM3C, S100PBP, GRHL1, ARMC2, PAAF1, ALDH1A2, TTC5, JUNB, ZMYND11, PDCD2L, MTA3, SSR2, USP6NL, ZNF397, SNRNP35, JAZF1, LPGAT1, PRR19, MED20, PARVG, MKX, ZIC4, AKAP7, POU3F4, PARD3, ADD2, ARFIP2, PPP3R2, KIRREL3, CRYM, PI4K2A, PCDH8, ANAPC16, PGAP2, NMNAT2, SPATA4, NCOR2, GBE1, PIP5K1C, DLG5, OCA2, PROP1, COL16A1, PDE6B, ARHGDIA, CDK5, OLFM2, MYO18B, LYPD6, ANXA6, P2RX5, MOV10, NCALD, SYTL2, RTF1, NFKB2, PCBP4, THAP11, ZNF513, GARIN5A, UNC5C, IRF2BP2, MLLT6, ROR1, AHR, PDPN, PAOX, PTGES3, ST6GALNAC3, WDR5, PIN1, SIAH1, RORA, INTS3, S100B, TRIM8, CPNE5, TRIM59, YKT6, ZSCAN18, SAR1A, WNT9B, IL15RA, DDR1, TMEM144, ADAMTS10, RDM1, MED22, APPBP2, RGS17, RFX1, HEYL, NFX1, ARIH2, RUNX2, FBXO17, TM9SF1, CCL2, FCGRT, STT3A, NXPH3, COL25A1, CIB4, MYO10, NCOA7, IQUB, ARPC5L, PRNP, ZNF684, PRKCD, SNRPD3, SNX13, RNF182, TPM1, CHRM1, ZFTRAF1, PHF19, TRIM23, SPIB, ZNF184, LARP6, CATSPERB, C1orf122, WDR49, SH2D5, SOX30, BTBD6, PARP10, ASNS, POP5, GNG12, LDB3, CRYL1, NCKAP5L, SCAMP1, WNT6, PLEKHA3, ARHGAP29, CMTM5, DPY19L2, NPAS1, PSMD8, STK11IP, GON4L, TMBIM6, SPOP, ZMYM1, DYNLRB2, KCNAB3, LZTFL1, BHLHE40, TAGLN3, LGMN, CREB3L1, TTPAL, ZNF362, SERPINB9, NKAIN4, CDH10, ANKRD16, ZFYVE28, MYOF
